Paper: PMC5093026
Gene lists read by software from the paper's tables and supplementary files (Rummagene). Names were converted to human gene symbols, whatever the organism studied; row order is not kept.

Column: NIHMS800614-supplement-1.docx-2-Unnamed_0
Caption: 270,000/μL, with a myeloid left shift; hemoglobin was 9 g/dL and platelets were 55,000/μL (**Supplementary Table 1**)
Genes (6): NTRK3, KRAS, ASXL1, EZH2, TET2, MSLN

Column: NIHMS800614-supplement-1.docx-3-Gene
Caption: 270,000/μL, with a myeloid left shift; hemoglobin was 9 g/dL and platelets were 55,000/μL (**Supplementary Table 1**)
Genes (20): GATA5, KRAS, METTL13, ALK, ASXL1, FAT1, EZH2, MYC, TCF3, ABL2, MRTFA, TET2, BDNF, ZNF521, NTRK3, UBE2S, ERCC4, FAT3, MSLN, KMT2C
